Source: Rummagene, which extracts columns of genes from supplementary tables. Genes are given as human symbols even where the study used another organism, and not in the table's order.

Genes (8): HTR1A HTR1B HTR2A HTR2C HTR3A HTR3B TPH1 TPH2
Column: falgy-05-1385168.nxml-Table_2-Gene

Paper: PMC11153829
